Gene lists read by software from the paper's tables and supplementary files (Rummagene). Names were converted to human gene symbols, whatever the organism studied; row order is not kept.

Genes (13): KCNN3 ALDOC DAAM2 EZR SLC1A3 GJA1 ADCYAP1R1 MLC1 ATP1A2 CST3 ETNPPL SFRP2 TMEM47
Column: 41598_2020_Article_62145.nxml--Gene_Symbol
Caption: in diameter, assessed by hematoxylin & eosin stainings and with at least 80% of IDH**1**  Identification of dysregulated genes in fociSFRP2CST3DAAM2ETNPPLTMEM47MLC1KCNN3ADCYAP1R1GJA1EZRALDOCATP1A2SLC1A3

Paper: PMC7099072
